Paper: PMC3485222
Gene lists read by software from the paper's tables and supplementary files (Rummagene). Names were converted to human gene symbols, whatever the organism studied; row order is not kept.

Column: pone.0048411.s005.doc-0-Symbol
Caption: level of β-actin (set to 1). QRT-PCR primers and amplicons are described in Supporting **Table S3**  Primer pairs of selected genes used for QRT-PCR analysis.(DOC)  Click here for additional data file
Genes (7): GDF15, TGFBR2, TNFSF15, ARHGAP18, ANXA1, ACTB, EMP1
